Paper: PMC12852873
Gene lists read by software from the paper's tables and supplementary files (Rummagene). Names were converted to human gene symbols, whatever the organism studied; row order is not kept.

Column: 41467_2025_67841_MOESM4_ESM.xlsx-SupFig_10c-DNA_alterations_at_loci_in_human_synovial_sarcoma_cases
Genes (8): ARID1A PBRM1 ARID2 SMARCB1 SMARCA2 ARID1B SMARCA4 TP53
